Paper: PMC7537400
Source: Rummagene, which extracts columns of genes from supplementary tables. Genes are given as human symbols even where the study used another organism, and not in the table's order.

Column: JEM_20191871_TableS2.xlsx-TOP20HUMAN-Human_Symbol
Caption: analyses were based on the 4,321 Biomart “one-to-one” orthologous genes between human and zebrafish (**Table S2**)  outlines the expression of 4,321 orthologues in human and zebrafish ganglioneuroma and neuroblastoma  Click here for additional data file
Genes (40): AASS ASPA CDC14B COBL COL9A3 CRMP1 CYP1B1 DAG1 DBH DPYSL4 EGR3 ELAVL4 EMP2 EZH2 FZD1 GATA3 GINS1 GPC3 ICA1 IPO9 ISL1 ITPR3 LUC7L3 MCM7 MOXD1 NDRG2 NKAIN1 NKIRAS2 NUSAP1 PAIP1 PHOX2A PHOX2B PTPN13 RGL1 SDC4 SOX10 SSPN TFAP2B TOP2A TRAM2
